Gene lists read by software from the paper's tables and supplementary files (Rummagene). Names were converted to human gene symbols, whatever the organism studied; row order is not kept.

Genes (883): AGPAT1, CSTA, H4C1, SLC2A4, CDK19, ECM1, KPNA4, SIAH2, GNAI2, SNAPIN, MERTK, ERBB2, CFL1, HLA-DPB1, PRKCD, MAD2L2, UPF2, BAG6, CRKL, FGFR2, NRF1, PHF8, MAML1, KCNMA1, MYC, H4C15, USP25, PIK3CD, FOXP1, ABL2, EIF3I, FBXO7, DOK2, CASP8, POT1, HCK, NFKBIE, ABCD1, KDM1A, RPP14, LAMA2, UIMC1, KAT2B, RBBP4, NF2, PFKFB3, C5, FCGR2B, EDNRA, TF, ATF4, TKT, SLC4A1, MCL1, RAP1GAP, EP300, RALGDS, IL7, DLG4, GCKR, NAMPT, ADRA1B, MYB, USP19, UFD1, GNAQ, PPCDC, ALOX5, PELI1, YWHAQ, MYOZ1, ARPC4, PLEKHG5, MVD, ATP6V0D2, ITK, TYRO3, SIRPB1, NCKAP1, PSMC2, HGS, EED, UBE2S, GRB2, SIRT7, YES1, PCDH10, TLR2, SERPINA1, TWIST1, NIPSNAP1, ACTR2, RANBP2, JAK1, SPI1, NLRC4, SESN3, KRT5, LYN, GADD45A, TNC, PPM1B, TIMP1, GRB14, GUCD1, C1QB, SPHK1, DYNLL1, LRPPRC, CXCR4, PEX14, MYO6, RPS23, SEC61B, HUWE1, MED29, UCHL5, DRD1, IQCB1, VEGFD, HHIPL2, RUNDC3B, STK4, IGF1, GAPDH, BCL2, SFRP2, SASH1, FZD6, ARHGAP24, BRD4, CALM1, USP4, PAG1, SDC2, TERF2IP, CDKN1A, PPIB, KEAP1, PTPN3, FBXL12, FABP3, EBI3, USP6NL, USP21, EHD1, AASS, PPT1, H4C6, HLA-DMA, SFRP1, TRPV4, ARRDC4, PVR, TYROBP, SH3KBP1, DOCK2, PIK3R1, AMOT, IRF8, TUBA4A, UNC119, MME, MAFF, PFN2, THBS2, ANAPC11, MOB1A, CTNND1, MAP1LC3A, PDK4, CFB, NDUFA7, YAP1, CUL1, ANAPC16, IFIT3, RAC2, S100A8, SCTR, APOB, HSPA1B, MSN, FUS, TUBB2A, IGFBP2, HLA-DRB5, ITGAM, NONO, ECE2, IGSF21, ACTN4, HSPA5, H4C11, BCAT1, CUL5, PSPH, GSPT1, EPHA3, CD22, BCAR1, SOX2, GPX2, PLAUR, BNIP3L, SEC22A, ITGAV, XRCC5, CTNNA3, CRYL1, NCF2, VIM, H4C13, CBLB, YWHAG, VPS35, KIF1B, IQGAP1, STAT3, COMT, WAS, KPNA2, ITSN2, CD74, HBB, TRIM21, SMURF1, ZBTB1, TRIM28, NSD2, CDK9, ANAPC10, RELA, PYGM, NPC2, GABARAPL1, PPP1R14A, GLP1R, RNF32, ATG4B, PGRMC1, SMAD3, NUP50, MAP1LC3B, JUN, RGS2, HNRNPK, TLR4, HDAC2, SHC1, POLR2E, PAK5, ANXA7, VCAN, ALB, SYCE1, ACTN2, H4C14, ABCA5, KLK13, ECT2, GSK3B, MAP3K1, ITGA2, CALM3, GSDMB, POU4F1, SLC16A3, HLA-DRA, SRC, CD58, SRGN, PIK3CG, TFAP2C, RIMKLB, TFE3, C1QC, MOV10, ITCH, IL2RG, DBI, PIK3C2A, HADH, PLEK, FURIN, HLA-DRB1, RAB3A, HMGA1, ALOX5AP, RPL7A, TUBA1A, HLA-DQA2, RAC1, FCGR2A, MAP3K5, MPIG6B, LBP, LILRB2, CTSB, RGS1, XK, RXRA, UBASH3B, UPF1, DUSP4, CD209, AZGP1, ARRB1, MAPK3, GADD45G, YWHAB, NHERF2, WNT4, MTUS2, ITGA4, RPS3, SLC1A2, GNB3, CHRNA7, TNFSF10, PKM, PROS1, EGR1, CSF1, CEBPA, RBBP6, NCOA3, CD3E, CD86, H4C3, EXOSC10, PDGFRB, CD2, CBL, HSPA8, GAS7, ZFYVE16, CLEC7A, MYO7A, PPP1R12A, REL, RPL11, SDCBP2, MAPK8IP1, HLA-B, MAPK1, FGFR3, VDAC1, XRN2, FYN, PPIA, RNF144B, FGR, LMNA, HEXIM1, KRT40, FOS, DLGAP1, DOCK7, CUL3, GK, CTTN, PLK1, HSP90AA1, EPS8L1, DOCK6, LCK, ZFYVE9, DTX1, SOCS1, FASLG, NDRG1, AMPD3, HLA-DQA1, LYZ, EIF4A3, HMOX1, PTP4A3, UBQLN1, SPRY2, PTAFR, MYD88, CEP57L1, FCGR3A, FSTL1, ITGB2, ELOVL2, PTPN6, COL17A1, HAX1, MMP9, PRAM1, CDK2, DTX3L, TSG101, GLA, NTNG2, ISG15, SLC16A4, PDHB, CSTB, GART, POR, ERBB4, RPA1, SPN, SPTAN1, PPARD, CHD9, SOS1, CDK1, APP, BAG3, CSNK1D, C5AR1, CDC5L, RAF1, USP15, JUP, EIF4A2, BRF2, PKP2, HDAC4, SYK, IGFBP5, FLII, CHD4, HEYL, CCDC8, MAPK10, NOS3, SNW1, LOC102724197, SQSTM1, PTPN1, YBX1, SP1, PRDM1, BPGM, DHX58, EPS8, BRCA1, MAPK7, CD33, SQLE, SFRP4, ETS2, STAM, NGF, ARRB2, HBA1, MYO5A, IL16, MAP1B, EFNA5, BMF, MSR1, UBQLN4, BIRC2, GLRX, PRKCE, CUL4A, ARHGEF12, PCSK5, PLTP, SIRT2, NCOA6, ATP4A, WDR1, CD48, ACTN3, ADAMTSL4, H4C2, OGDH, GJA1, SERPINB2, CFLAR, EEF1A1, AP2M1, NR3C1, CISH, TUBB4B, MYOC, ITSN1, SHMT2, PFKFB2, IGF2, CD82, STAP2, ICAM1, TP53, B3GAT1, GAB1, UBE2V1, NUMBL, ZBTB16, IL10, ARF6, GRIN2A, ALAS2, P4HB, EVI5L, NCF4, NR1H2, NCOR1, PAN2, PSMD2, GP6, IGSF8, GABARAPL2, KHDRBS1, GRK2, PLIN1, IDI1, IL1RN, GCDH, STAT2, PPARG, TINF2, VHL, BECN1, AQP1, SH2B3, HLA-E, LRRK2, SNCA, INPP5D, ENO1, ID4, AP2S1, PCNA, TRIM32, PAAF1, TRAF1, STRAP, IFIT5, NTAQ1, SPP1, GRIA2, PIAS1, MAP3K7, DYNC2LI1, CD84, IRAK3, PLIN2, BCL10, A2M, TGIF1, AGTRAP, POLR3E, MDFI, LTF, NPM1, ESR1, IL6R, STAMBPL1, NHSL3, CD4, TRAF2, H4C16, CEBPB, MEX3C, PIP, HSD11B1, PRKN, CSF2RB, NGFR, AR, H4C9, UBE2B, CXCL1, ATF6, CASK, RPL4, MED6, TMPO, NTF3, VPS28, SULF1, LILRB1, SELE, TP53BP2, CYP2E1, RPS6KA1, ELAVL1, CAMK2B, APOE, RECK, IER3, UBE2D1, TIMP3, IRS1, GCK, SH3GL2, APLP1, AXL, H4C8, CCDC86, CAV1, PRMT6, LNX1, EPHX1, RET, CLN5, PRDX2, DOCK8, DOK1, C1QA, KRT38, CDC73, DHCR7, MDM2, VCP, EPHA7, PSMA3, BCLAF1, CSNK2B, CCR5, PLCB2, PTPN22, TGFB1I1, IL32, COPS5, AKAP13, PIK3R5, SOD2, MALL, VAV1, UBE2A, LAMC1, EDN1, PDE4DIP, VDR, CXCL8, VEGFA, CDC42BPB, PTGIS, MASP1, SKP2, ETS1, NFKB1, PPP1CC, OLR1, BTRC, CYB5A, TUBA1B, MED31, SKIL, JAK3, ATP1A1, AGTR1, IQGAP2, FCHSD2, RBPMS, BTK, PIK3CB, APOA1, LMTK2, IL1R1, IL7R, LIFR, SIX3, BGN, SERPINB8, OAT, RAD23A, NFKBIA, CD81, C3, YY1, CD14, TERF1, LGALS3BP, LGALS1, PTGS1, NLRP1, SNRPD1, CASP1, SHBG, SOCS3, NR3C2, ARFGAP1, UBE2L6, CCL2, CALM2, SUMF2, PNP, RB1, PGAM5, USP7, PSMB5, PHYKPL, RBPJ, NOTCH1, MAPK8IP2, ARHGAP9, PRKAG2, PLCG2, CCDC85B, PPP2R1A, CTSL, ANXA1, TRIM9, SELP, SERPINB3, TANK, SH2D1B, ALDH18A1, CDC37, CD36, PRKCQ, UBE4B, DDB1, HSP90AB1, TNF, PPP1CA, DICER1, ASB8, NXF1, ZBTB25, RAP1B, RACK1, F13A1, MET, GADD45B, TTR, ENDOG, DESI1, NDUFS2, PYGO2, EGFR, MAST1, WNT2, LGALS9, RUSC2, TGFBR2, NSFL1C, LRIF1, FASN, EWSR1, RPL23, FMNL1, TRIP6, RAB27A, FZD7, RPL30, FN1, USP50, ESR2, NINL, MCM7, ARPC1B, PRKCB, UBA3, ABL1, TRIM54, DAPP1, CDC27, TXN, HDAC1, KYNU, KDM5B, SELPLG, DBN1, PPP3CC, MMP2, NLRP3, CCNA1, FBXO6, HCLS1, RANBP9, EGR2, RIPK2, LRRC4, UBE2I, ECSIT, MED8, NFATC1, CCR7, GSTM5, PAXIP1, ARHGEF11, MAF, MRPL58, PDGFA, SDCBP, IRAK2, ACTB, HIF1A, CREBBP, KRT31, SERPINE1, H4C12, GRIA1, UBC, H4C5, RORB, FUCA1, CSF3R, SLMAP, PSTPIP1, ZMYM2, GJB2, USP13, INSIG1, RPL7L1, RGS12, HSP90B1, NCF1, DAAM1, ZC3H12A, PACS2, BANP, YWHAZ, IKBKB, SFPQ, DLST, HDAC9, VCAM1, GNA13, CSF1R, METAP2, MAVS, PTPRR, ACP5, HAVCR2, FGF7, HIVEP1, PPARGC1A, PTPRC, H2AX, TRAF3, NDN, HLA-DMB, YWHAE, HSPA1A, GPC3, USP2, TERF2, NEDD4, LAT, PTPRJ, UBE2W, PPP2R5C, CST5, ARPC3, PLCG1, ASAH1, NDEL1, EIF4B, FLNA, CDKN1B, PLAU, GSTM4, UBE2D3, UBE2D2, PLA2G2A, SELL, PDIA3, EPHA2, CTLA4, ARHGAP36, COIL, TNFRSF1B, INPPL1, PABPC1, HLA-C, CDC42, CPT1A, HNRNPD, DCPS, MAP3K3, BCAT2, H4C4, TJP1, IPCEF1, FSD2, CUL7, MTA1, S100A9, GNA15, LRP1, PRKAA2
Column: mmc4.xlsx-PPI_Skeletal_Muscle-Nodes
Caption: Multimedia component 4

Genes (225): KYNU, IRF5, NFAM1, SLC7A7, GRN, PILRA, ITK, PRAM1, CYP27A1, PSD4, C3AR1, SLC16A6, C2, FCGR2A, RAB42, GZMM, EPSTI1, PTPRO, VSIG4, PLA2G7, LGALS9, LILRA2, ADA2, C1QC, LILRB4, GBP5, IQGAP2, SCO2, LAPTM5, LYVE1, DOCK2, GNA15, BTK, PARP15, NCF4, MYO7A, CD37, ITGAX, CHIT1, AQP9, LILRB2, TASL, SLC29A3, CD3E, FCGR3A, CR1, ADAP2, ITGB2, SLC26A11, CAPG, OSCAR, SIGLEC1, TLR1, VAMP8, MATK, PARVG, TTYH3, GMIP, LST1, CD52, LCP1, CIMAP1B, MS4A14, ARHGAP30, RASGRP4, CXCL16, PIK3R5, DOK3, PLAUR, SPOCD1, TBXAS1, ST14, F13A1, SH3BP1, HLA-DRA, NPL, LRRC25, PIK3CG, DAPP1, HLA-DMA, IGSF6, PIK3AP1, DPEP2, CYBA, SASH3, KCNAB2, GBP4, RNASET2, WARS1, SLC11A1, GBP2, STXBP2, TYROBP, CD84, ARRB2, CD3D, ARHGAP45, ALCAM, IFIT3, BIN2, ISG15, FERMT3, TRAF3IP3, APOBR, IFIT2, RAC2, NCF2, GPR171, ITGAM, MYO1F, HLA-DPB1, GPC4, TFEC, CARD11, SKAP1, SPI1, CTSZ, WDFY4, MPP1, FCER1G, HCK, CTSS, C5AR2, FOLR2, FGR, SDS, RNASE6, CD300A, SYK, CYTIP, CARD9, PLCB2, GK, LYZ, FTL, PTPN7, PLEK, LIPA, CTSB, KCNQ1, SIRPB1, CCDC88A, LILRB1, FPR3, CD209, GLA, PSMB9, TFRC, SPP1, CCR1, PLD3, BLNK, FBP1, RGS1, RGS2, TMEM106A, HK3, DEF6, CD68, IL1RN, IFIH1, KLHL6, DOK2, ZMYND15, IL10RA, PTPN6, IFITM10, HLA-DPA1, TAP1, RPS6KA1, APOE, C1QB, DENND1C, MSR1, THEMIS2, CD247, CSF1R, CD300LB, NUP210, HAVCR2, SLC15A3, TREM2, LPXN, VAV1, SLAMF7, LCK, ITGAL, TMEM150B, CD300C, HLA-DMB, NLRC4, OPN3, ABRACL, NCKAP1L, HCST, MS4A4A, GPSM3, GM2A, CD86, WAS, FCMR, CD53, CTSD, DOCK3, SLCO2B1, NCEH1, MFSD12, GUSB, KCNJ5, NLRC3, LY86, BCL2A1, ZAP70, PTPRC, C1orf162, GZMA, GPR183, SELPLG, CERKL, ARHGAP9, FMN1, CD33, CD6, NRIP3, MMP19
Column: mmc4.xlsx-GCN_Adipose_subcutaneous-Nodes
Caption: Multimedia component 4

Genes (326): SLC26A6, CD180, ZAP70, SCIMP, LAPTM5, FTL, ADORA3, TNFSF8, CD163, FGD3, BLNK, KYNU, FCMR, F13A1, GUSB, PSD4, GALNT6, GPR65, SDS, DENND1C, HLA-DRA, CR1, DOK2, KCNJ5, ALCAM, TBXAS1, TLR1, LILRB5, CYTH4, SLC68A1, CORO1A, CYTIP, CD8A, PILRA, LILRB4, TSPAN32, SASH3, DEF6, ABRACL, TASL, OSCAR, CD5, GM2A, FBP1, RNASE1, ZMYND15, HCK, PSMB9, AQP9, ARRB2, CYP2S1, RAD51AP1, ARHGAP30, VMO1, SPI1, LCK, VSIG4, CXCR4, PIK3CG, SLC17A9, FGR, VNN1, P2RX4, FOLR2, TCIRG1, MMP19, C5AR2, CCDC88A, HLA-DPA1, SIGLEC9, PLD3, MARCO, MPP1, C5AR1, TREM2, CD3D, DPEP2, IL2RG, HCST, PTPRC, ATP1B3, ADA2, ARPC1B, DOCK3, GRN, SLA, GMIP, TAGAP, CD300LB, WDFY4, MYO7A, TNFRSF11A, NCF2, MATK, SIGLEC1, NLRC4, STX4, PRSS36, ITGA4, MS4A6A, PRAM1, SLC7A7, PTPRO, ITGB2, TLR6, UCP2, RGS1, NCEH1, IL7R, PARP15, SLC26A11, ADAM8, ITGAX, LCP1, CD53, SIRPB2, LPAR5, GPC4, CCDC88B, FPR3, GZMK, SELPLG, CNPY3, CTSD, CD68, CTSS, FCGR3A, BIN2, IL2RB, EMB, RAC2, FCGR2B, DOP1B, GZMM, CD52, UBXN11, LIPA, PLEK, SH3BP1, GPR183, GNA15, ALOX5AP, CXCL16, CD247, HAVCR2, CYBA, CD33, IFITM10, SAT1, SIRPB1, NRIP3, CD28, DMXL2, HCLS1, BCAT1, MYO9B, NPC2, CD74, LRRC25, APOBR, HLA-DOA, IRF5, SLC16A6, NOD2, FERMT3, CPVL, SLCO2B1, CYBB, TTYH3, TMEM106A, LILRA6, BTK, MS4A14, CTSB, PIK3R5, WAS, CD72, RGS2, GPSM3, KCNQ1, SLAMF8, MS4A7, FYB1, C1QB, MFSD12, PARVG, FAM78A, IGSF6, CD2, DAPP1, EMILIN2, TLR8, OPN3, THEMIS2, SLC11A1, ARMH1, ST14, SYK, UNC93B1, CLEC4G, CD48, C2, TRPM2, CD83, CD86, LPAR2, CARD9, RNASET2, SAMSN1, CD300C, LYZ, TBC1D10C, RUNX3, MYO1F, ADAP2, SLC38A6, C1QC, ADCY7, NCKAP1L, NXF3, GK, SPP1, LGALS9, CERKL, NUP210, TFRC, ARHGAP45, SNX20, ACP5, MSR1, PTPN6, AOAH, KLHL6, TYMP, CD84, LY86, CD300A, ARHGAP9, PLTP, PLA2G7, MAP4K1, SPOCD1, TMEM150B, RNASE6, MNDA, RASGRP4, VAV1, NFAM1, STXBP2, LIMD2, LAT2, MAPK13, IQGAP2, C3AR1, C11orf21, VAMP8, DOK3, P2RX7, FCGR2A, PIK3AP1, PLCB2, CXCL3, MFSD1, CD14, TMC8, ITGB7, P2RY1, C1QA, IL4I1, IKZF1, CD3E, NCF4, TBC1D2, ARHGAP4, SLC15A3, PTK2B, ITGAM, CD209, ITGAL, LPXN, HLA-DMB, TYROBP, UBXN2B, FCER1G, GBP1, CD6, FGD2, CYP27A1, KCNAB2, SIGLEC7, IL1RN, C19orf38, LST1, LILRB1, HK3, HLA-DPB1, ADGRE2, TEKTIP1, CD37, TRIM14, HLA-DMA, SLAMF7, TRPV2, FBXO41, SLC29A3, PSTPIP1, CD22, IL10RA, ATG16L2, AIF1, PLAUR, PYCARD, PTPN7, RPS6KA1, CSF1R, SLC37A2, JAML, CAPG, NRROS, CTSZ, LILRA2, TFEC, IL18, DOCK2, CCR1, APOC1
Column: mmc4.xlsx-GCN_Adipose_subcutaneous-Nodes_1
Caption: Multimedia component 4

Genes (215): SLMAP, NCS1, FLRT3, PKHD1L1, C3, LYPD6, GATA5, SLC16A4, XYLT2, NTNG1, GSDME, CARD8, SLPI, TRMT10B, ASPN, ZFP62, DSP, IL17RD, FRAS1, LGALS2, BNC2, EFNB3, NHSL3, SMPDL3B, KIAA0753, ALDH1A2, MAMSTR, CARNS1, ERMP1, ZNF678, CXADR, FAM117A, KCNA4, STK26, MST1, GRB7, TLCD5, EZR, CDON, GPR162, TMEM151A, ARHGAP44, BNC1, RAB40A, ATP7B, DRC11, CGN, BCO2, CTXN1, LPAR5, CWF19L2, CDKN1B, GAS1, NELL2, CYBRD1, LMNTD2, PKD2, BEX2, ALOX15, FGD1, KRT19, KRABD4, MINK1, EFNA5, TRANK1, HP, KLK11, PLLP, UPK1B, PIP5K1B, TMEM98, SPATS2, CPT1C, MEX3B, SLC4A4, RASSF7, MYO5B, UPK3B, CLDN1, CDCA7L, IL18, CDC73, SMPD3, BCHE, TTC33, TMEM255A, KLK7, SGO2, HSD17B6, NHERF1, MSLN, YEATS2, GMPR, TOP3B, SERTM1, RHPN2, DLEC1, INTU, SLC26A11, DSC3, ARMC9, LIG1, ZMYM4, KCNMA1, IGSF9, RASSF8, C4A, C2, EPHB6, ADGRD1, RSPO1, CLIC3, LRRN4, C4B, OGN, DISP1, SGPP2, MBNL3, CA11, VSIG2, LRRC37B, EPS8L1, GABBR1, SFRP2, SLC39A8, PRG4, PRKAA2, LRRN1, ZFPM2, DSCAML1, JRKL, MYRF, AMMECR1, CLDN15, VRK3, MIER1, AEBP2, THSD4, SLC28A3, FZD7, RPRM, GALNT9, CD34, STAP2, SEL1L3, DVL2, TSPOAP1, ISLR, BTN2A2, FAM110C, SUCO, CRB2, BST1, REC8, B3GNT7, ASPHD1, SERPINE3, DAPK1, PTPRQ, KLK5, EVPL, NAPEPLD, RAB36, TNFRSF11B, TTC9, CMYA5, NTF3, KLK10, ARMCX2, WDR59, CNTROB, RAET1E, CCDC28B, KLK8, NEBL, MEIS2, MAP3K12, PARD6B, TMEM123, DLG4, C18orf54, PHYKPL, NFATC4, PRR15, POGLUT2, SOX6, PATJ, MAPK15, B4GALT4, SEZ6L2, SEMA5A, TTC14, PPP1R13L, MGARP, NLGN2, TBX19, FBXO2, PRPH, SEMA3B, SULF1, CFH, ANXA9, NPNT, GCNT1, KCNMB1, SNCA, P3H3, PDPN, ADGRG6, KCTD8, GRAMD1C, IL11RA, LRP2, BTN2A1, ITLN2
Column: mmc4.xlsx-GCN_Adipose_visceral-Nodes
Caption: Multimedia component 4

Genes (577): KCNMB1, CDK20, ZFP62, MYLK, MAML1, TBC1D32, ZNF185, USP28, CMTR2, PRKCI, GABPA, FZD7, CFI, ZNF585A, MRC2, MYH10, SORBS2, TTC9, RUFY2, MGARP, CTXN1, MSLN, ATF2, COL4A6, ZNF568, AP3M2, INTS3, LSAMP, INTU, ROR2, CHIC1, MYOZ1, KIF3A, RAET1E, ZNF133, B3GALNT1, SLMAP, CFH, QPRT, DTX3, WFDC1, SSPN, JPH2, ARL14EP, PKD2, PFKM, NPHP1, TTLL7, BET1, CACNA1H, TRAF6, CYP2U1, VAT1L, MST1, IRAG1, RSPH3, KLK10, SMIM8, CDCA7L, PTGIS, PDGFRL, FMR1, TTC14, NAPB, MYH11, EVPL, RBM5, XAF1, TIAM2, ZKSCAN1, CACNA1C, GDPD3, ARHGAP44, PLLP, RABGAP1L, ZNF624, SDR42E1, RO60, SUSD5, MAGI3, ZNF680, OGN, ZNF382, TOR1AIP2, NTNG1, AEBP2, ADPRM, RAB38, SMPDL3B, ECRG4, LYPD6, ZNF184, SNCA, ACTC1, FBXL2, ZNF610, DLG4, TBCK, CHMP5, IGSF9, MED21, ZNF383, IFT74, CLK1, CGN, BBS12, BST1, RASL12, CSRP1, CGNL1, LRRN1, N4BP2L1, RERGL, SALL2, SCIN, SFRP4, SLAIN1, ZBED8, ZNF235, MYOCD, LMO7, LAMTOR3, ZNF418, LCA5, DSP, RCAN2, ASPN, DNALI1, EDIL3, BMP3, ARL10, LMTK2, OMD, GRAMD1C, MAPK15, FAM185A, SBSPON, UPK1B, AMIGO2, NTRK3, CEP152, MPP7, SEMA6D, MST1R, BTN2A1, GOLM2, COL8A1, ENAH, NELL2, ZFPM2, CCDC120, PDZD4, ZC3H6, TRIM23, RABL2A, ZNF599, HPSE, SERPING1, SMAD4, CCDC74A, ZDHHC15, SYT17, SULT1C4, SMAD5, KIAA1328, CEP44, SERTM1, ZMYM3, ADGRD1, DCN, CACNA2D3, TRIM17, PABPC5, PTGFRN, GLT8D2, FOXC2, MAMSTR, PIP5K1B, CYP27A1, WASF1, ADAM22, CFAP91, CALD1, GPR20, RPRM, FGF1, TLCD5, MBD5, DLEC1, KHDC4, FOXS1, ZNF674, NSD3, C4B, MEIS2, SLC41A2, ITLN2, KCNK5, RPRD1A, FZD1, SEC22A, FAM117B, HEY2, KCNT2, RAB11FIP2, C2, SLC28A3, BORCS5, TAGLN, RAB36, ERBB2, ZNF844, B4GALT4, C12orf75, RERG, KLK8, ARFGEF3, POGZ, GMPR, TOM1L1, DSCAML1, ITGA8, ARHGAP18, SLC4A3, ZNF615, SH3YL1, CASQ2, PHLPP2, SCARA3, ZNF148, IL16, LRP6, CRB2, CFAP70, PPP1R12A, ZNF571, ZSCAN9, EZR, C12orf76, SPEG, ZC3H12B, TVP23A, ZFP90, FLRT2, PARD6B, CXADR, ZFP14, SGCA, ARVCF, MFAP4, SLC40A1, PHC3, ZMYM4, C3, ZNF627, KNDC1, CFDP1, RECK, NALF1, CLDN1, C19orf44, CEP120, CD34, KIAA0753, ZKSCAN7, ZNF521, BNC1, KCTD8, TCTN2, NHERF1, BTN3A3, PTPN13, MBP, MEOX2, DSTN, NIBAN1, BNC2, SEZ6L2, KCNMA1, SMPD3, FRMD4B, POT1, ZNF678, EFHC1, FOXP1, NCS1, ZBTB10, P2RX1, KLF5, NHSL3, CWF19L2, CBFA2T2, CYBRD1, GALNT9, TTC13, CARNS1, DCAF17, CEP85L, THAP5, SULF1, TSPAN2, NRG4, LGALS2, EXTL2, C18orf54, ZNF501, LRCH2, SSC5D, TMEM98, GATAD1, LRP2, ASPHD1, RBM24, GAS1, GRIK5, BIRC2, OLFML1, CPLANE1, ITIH3, MICU3, VIPR2, CHTOP, CEP78, PDE4C, TMEM35A, MEIS1, TRIM29, EPS8L2, KLHL23, GAL3ST4, ENPP5, WIPF3, LDB3, GATAD2B, ZNF780B, SNRK, KLK7, RHPN2, CLIC3, DACT3, ZNF443, ZXDA, CYP39A1, CCDC74B, LZTFL1, RBM18, ERCC6, AKAP6, IL18, OBSCN, AJUBA, SLC16A4, THSD4, ARMCX2, CPE, SEMA3C, AMMECR1, TLK1, MYRF, FIGNL1, ZBED8L, R3HDM2, MISP, ABCA10, ITLN1, SPICE1, CEP162, GAB1, PLAAT4, MORN4, LGR6, SMTNL2, BCO2, SMARCAD1, ZNF836, CSNK1G3, METTL15, SLC4A4, HCN3, ZNF346, PAWR, RSPO1, NEBL, CREBRF, EPHB6, ADGRG6, RIPK4, TFPI2, ALDH1B1, TMEM255A, PLCG1, FLRT3, UCHL5, MYL9, NAP1L3, ZNF846, RASSF7, CD200, LSP1, ADGRL3, DSC3, ZFP2, RASSF8, WASL, ADRA1D, ZNF496, TPM1, THNSL1, PLN, ARHGEF25, CEP43, GIPC2, HTRA1, PRKAA2, COMMD10, REC8, BBS9, ATXN2, IFT81, MAP3K1, SUCO, ZNF415, SGO2, DAPK1, FBXO2, CARD8, LRRC20, EDNRA, DPP4, CPNE5, BTC, CFB, CAMK2G, CEP112, TSPAN5, TBXA2R, CDK6, MTF2, WNK4, CDIN1, ATF7IP, NR2F1, DST, PKHD1L1, NEK11, PTK7, SKP2, TBC1D19, FSD1L, NAPEPLD, ARMC10, PRR15, FAM76B, ZNF561, SPINT1, DGKE, LMOD1, GSDME, WDR27, ATP7B, GRB7, INMT, PLEKHA5, B3GNT7, STK26, CNKSR2, EFCAB7, BEX2, KLK11, NINL, PHF3, SYTL2, TMOD2, PDE5A, PTPRQ, HSD17B6, LRP11, SLC25A27, GOPC, DRC3, LDAF1, LRIG2, C3orf70, ZBTB41, RTN4R, AOPEP, REEP1, KLHL24, ZNF83, SYNPO2, EFNA5, ACYP1, ZNF280D, ZBED11, MYO5B, SOX6, KRABD4, COL4A5, LRRN4, LTBP1, FLNA, ANXA9, PIBF1, ROBO3, ZNF182, ARMCX1, TRMT10B, PDE3A, MCU, ARMC9, FRZB, DGKG, TUFT1, EMB, TRUB1, ZNF563, PHOSPHO2-KLHL23, FBXO44, TCIM, DISP1, CDK14, DSE, ALDH1A2, PGAP4, ACTA2, ZC4H2, SP3, ZNF248, MYCT1, FRAS1, CNOT6L, MAF, CLK4, CLIC5, LRRC37B, ANOS1, PRKG1, KCNA5, ZNF33B, ASB2, SSX2IP, SEC14L6, SEMA3B, ALOX15, SARNP, CNN1, RAB9B, SPAG8, BDH2, ZNF337, NYAP1, TPM2, MGP, CBX1, FGF9, MAT2B, CLBA1, CCDC186, NECTIN3, C6orf141, FLT3LG, SEMA5A, KBTBD3, CLDN15, OSBP2, S100PBP, ITGA3, MBNL3, RTP4, DLG3, CLIP3, CRISPLD1, SLIT2, PALLD, BCHE, SMO, ZBTB25
Column: mmc4.xlsx-GCN_Adipose_visceral-Nodes_1
Caption: Multimedia component 4

Genes (441): LAMA2, TGIF1, SERTAD1, LGALS9, CFB, CSNK1G2, C4BPA, CDK16, TRAF1, ZBTB41, CACUL1, MLKL, SYK, LBP, NFAM1, CPVL, GRAMD4, ST6GALNAC4, PIAS2, PDGFA, SPI1, FGR, MIS18BP1, APPL1, TPST1, SIGLEC9, SH3BP1, MAP1LC3B, ARHGAP15, INMT, FOSL2, CYSTM1, CD63, C5AR2, C4B, SPAG4, FMNL2, ETS1, SLC5A6, AXIN1, PXDN, WWP1, ARHGAP31, GDF15, PARVG, PTGS2, P3H2, ADGRG3, CH25H, HCLS1, SMAD2, LILRA6, ADA2, AIF1, SLC16A3, SAMSN1, PLAUR, WWC1, IGFBP1, GART, EPHA2, JAK1, TUBA1A, PLEK, SASH3, PRDX4, RAB8B, TMEM184B, RPL4, IL15RA, MARCO, SPOCK2, TEK, CMKLR1, ATP8B2, CLEC7A, RELN, LILRB1, CTSL, CDC73, CMTM3, CRHBP, IGSF6, INPP5D, ALOX5AP, RHOG, CLEC2B, FSCN1, TIAL1, SRGN, PAG1, GMFG, LIFR, SFRP1, NCOA3, LAIR1, HK3, IRAK3, RENBP, SOD2, SERPING1, SPP1, SERPINE1, DOK2, CEMIP2, CLCF1, MCUB, WDR1, S100A4, IL2RG, CCT3, ACBD3, C3, PSMC2, RALGDS, MIDN, KPNA2, MAP2K3, WIPF1, ALOX5, HLA-E, EMP3, ITGB3, PIK3R5, VEGFA, RHOQ, PREX1, EHD2, HCK, CP, APOB, NDN, HCST, ARK2N, CROCC, EEIG2, S100A8, FCGR2A, ELL, GSKIP, SLC2A3, RPS23, TGFB1, MS4A4A, SLC35C1, RHOD, DOCK2, CARD9, MDK, SELL, INPP5F, C3AR1, S100A9, NF2, MS4A6A, VCP, SCO2, HLA-DPB1, CD48, PLXND1, IER5L, GLA, GPR65, CD52, CMTM7, CYTH4, IER3, CYBA, BOLA3, APOL3, TNFRSF11B, TIMP3, RAC2, FCER1G, C2, HAVCR2, S100A10, NCF1, SLA, EPG5, CYRIA, MTPN, COPB2, PYCARD, GK, RASSF2, PTGIS, NFKB1, GPC3, FAM204A, FLI1, BASP1, CSF1R, PLEKHG5, KCNIP2, TYROBP, VSIG4, LGALS3BP, NCF4, ITPKB, PDE4B, LYZ, BTK, LIMD2, HEYL, HLA-DRA, RPL23, PFKFB3, CSF3R, TNFRSF10D, HLA-DPA1, UCP2, KLF16, CD300A, HLA-C, GPR4, GMIP, CD5L, MAFF, STAT3, C1QC, ZC3H12A, CRP, PIM1, GLIPR2, FNDC3B, PPARD, GPX3, PLTP, SPSB1, RHBDF2, HABP2, PLCB2, CFP, C6, ITGAL, TXN, FCGR3A, THEMIS2, IL10RA, NCEH1, C1QB, TMSB10, CD74, SDSL, IMPDH1, MSN, CCR1, AGO2, F2R, IL2RB, SEMA4A, FOXP1, ARL5B, KCTD12, GZMA, PKM, FOLR2, KYNU, DLL4, RNASE6, CSF2RB, VAV1, GPSM3, SLC7A7, FCN3, EBI3, PODXL, NECAP2, DOK3, ABI3, LAPTM5, C1QA, C9, REL, PITPNM1, TUBA1B, CEP170, GC, PLEKHB2, ITGB2, ARPC1B, FLT4, CHST11, SERINC2, TMC6, CCL19, IRF8, MS4A7, HSPA5, SLC4A7, TBXAS1, LYVE1, THBS2, FPR3, GTPBP1, SLC11A1, CCT5, SLC7A8, MAPRE1, PIK3CB, GIMAP6, FCGR2B, GPATCH2L, HLA-DRB1, SDC3, IL1R2, CPNE2, ITGAM, SNRPD2, FURIN, S100A11, B4GALT1, RIPK4, ID4, ARHGAP9, TRIM15, GNA13, PELI1, GPRASP1, TAGAP, GLIPR1, HLA-DQB1, UPP1, ZEB2, CDKN1A, PPARGC1A, LTBR, GAS1, IL1RN, RNASE1, TCAF2, GAB3, CD3E, LILRB5, STRAP, RHOJ, CCL2, CXCR4, LSP1, PIK3CD, MED8, HLA-DQA1, SDC4, AZI2, G0S2, OPN3, ADAMTS9, GAREM1, FGG, LY86, NAMPT, CD68, TRAF3IP3, FGD2, S1PR4, CAPG, ABLIM1, NUP98, GADD45B, IFITM3, FPR1, PNMA1, SPHK1, SIAE, SUSD1, IFITM2, TGFBR2, ELK3, ARHGAP27, CALHM6, FERMT3, VPS35, LILRB2, SERPINA10, SELPLG, TNFRSF25, CLEC1B, PVR, CD33, TARS3, PSMB5, HLA-B, CORO1A, ITGAX, RGS2, RGS1, C5, BMAL2, SSR4, ADORA3, PTPRC, AGTRAP, LRRC25, CYBB, CYBRD1, CAVIN2, ADAP2, NPC2, MCL1, EIF3I, VSIR, CIITA, IFNGR1, LFNG, S100A12, VDAC2, IKZF1, CFH, BCAR1, CD302, CD37, IL18, LILRA5, SERPINB8, CD53, NCF2, MIDEAS, ATP2B4, COTL1, MMRN2, SLAMF7, NCKAP1L, IFIT3, FMNL1, TCN2, LY96, GLTP, PTPRE, CD163, SERPINA1, RGS10, DOCK6, CCDC9, LCK, CBX6, PLEKHO2, IL33R, ECT2, RGL1, C1S
Column: mmc4.xlsx-GCN_Liver-Nodes
Caption: Multimedia component 4

Paper: PMC10201598 (part 2 of 3)
